Paper: PMC7326969
Source: Rummagene, which extracts columns of genes from supplementary tables. Genes are given as human symbols even where the study used another organism, and not in the table's order.

Column: 41598_2020_67482_MOESM4_ESM.xlsx-Sheet1-Unnamed_5
Caption: 2,364 up-regulated and 1,093 down-regulated mRNAs in the SART when compared to PMM (Table **S3**)  Supplementary table S3
Genes (2137): AACS, AAK1, ABAT, ABCA9, ABCB1, ABCB5, ABCC1, ABCC10, ABCC5, ABCC6, ABCD2, ABCF2, ABCG1, ABCG2, ABHD11, ABHD12B, ABHD18, ABHD2, ABHD3, ABI2, ABI3BP, ABLIM1, ABLIM2, ABRA, ACAA2, ACACA, ACACB, ACAD9, ACADL, ACADS, ACAT1, ACCSL, ACER3, ACLY, ACO2, ACOT11, ACOT13, ACOT4, ACOX1, ACSF3, ACSL1, ACSS2, ACTA2, ACTB, ACTN1, ACVR1C, ADAM12, ADAM22, ADAM23, ADAM9, ADAMTS1, ADAMTS7, ADAMTS8, ADAMTS9, ADAMTSL1, ADAMTSL3, ADAT1, ADCY7, ADD3, ADGRB1, ADGRF5, ADGRG1, ADGRL4, ADHFE1, ADIPOQ, ADIPOR2, ADNP2, ADORA2A, ADPRHL1, ADRA1D, ADRM1, AFDN, AFF1, AFF2, AFF4, AFG1L, AGBL1, AGK, AGL, AGO3, AGPAT3, AGPAT5, AGTPBP1, AGXT2, AHCYL2, AHI1, AK1, AKAP12, AKAP13, AKAP6, AKR1E2, AKT3, ALAS1, ALDH1A1, ALDOB, ALDOC, ALKAL2, ALKBH5, ALPK1, ALPK3, ALS2, AMPD1, AMPD2, ANGPT2, ANGPTL1, ANGPTL2, ANGPTL5, ANKH, ANKHD1, ANKRD1, ANKRD10, ANKRD13A, ANKRD2, ANKRD29, ANKRD31, ANKRD46, ANKS1A, ANO5, ANO8, ANOS1, ANP32A, ANTXR1, ANXA1, ANXA2, ANXA5, ANXA7, AOX1, AP1AR, AP4E1, APAF1, APBB2, APOBEC2, APOLD1, APP, APPL2, AQP1, AQP9, ARAP3, ARFGAP1, ARFGEF3, ARHGAP18, ARHGAP20, ARHGAP21, ARHGAP24, ARHGAP29, ARHGAP32, ARHGDIG, ARHGEF1, ARHGEF10L, ARHGEF18, ARHGEF26, ARHGEF28, ARHGEF9, ARID1B, ARID2, ARID4B, ARID5A, ARID5B, ARIH2, ARL13B, ARL8B, ARNT, ARPP19, ARPP21, ARRDC4, ASAP1, ASAP2, ASB12, ASB18, ASB2, ASB4, ASB5, ASH2L, ASPA, ASPH, ASPN, ASXL2, ATAD2, ATF1, ATF3, ATF7IP, ATG10, ATG16L1, ATP11A, ATP11C, ATP13A2, ATP13A3, ATP1B1, ATP23, ATP2A2, ATP2B1, ATP2B4, ATP2C2, ATP5F1B, ATP5F1C, ATP5MC1, ATP5MC3, ATP5PO, ATP8A1, ATP8B4, ATRIP, ATRNL1, ATRX, ATXN1, AZI2, B3GALT1, B3GNT2, B3GNT5, B4GALNT3, BACH2, BAG2, BAG3, BAZ1B, BCAR1, BCAR3, BCAS3, BCKDHA, BCL11A, BCL2L1, BCLAF1, BCOR, BEND6, BEND7, BFSP1, BHMT, BICRAL, BIN1, BIN3, BIRC6, BIVM, BLTP3A, BLVRA, BMAL2, BMP5, BPGM, BPTF, BRCA2, BRD10, BRD3, BTBD1, BTK, BTRC, BZW2, C10orf67, C12orf75, C14orf180, C2CD2L, C2CD3, C2CD5, C4A, C4BPA, CA12, CA4, CABLES1, CACNA1C, CACNA1S, CACNA2D1, CACNB2, CACNG7, CADM1, CADM3, CALD1, CALM1, CALM2, CALML4, CAMK1D, CAMK2A, CAMK2D, CAMK2G, CAMKK1, CAMKK2, CANX, CAPN2, CARF, CARNMT1, CARNS1, CAST, CAV1, CAV2, CAVIN2, CAVIN4, CBFB, CC2D2A, CCAR1, CCBE1, CCDC12, CCDC124, CCDC141, CCDC148, CCDC149, CCDC18, CCDC25, CCDC69, CCDC80, CCDC88A, CCDC88C, CCDC92, CCN2, CCPG1, CCSER2, CD109, CD151, CD2AP, CD300LG, CD34, CD36, CD44, CD47, CD5L, CD7, CDA, CDC14B, CDC27, CDC42BPA, CDC42BPB, CDC42EP1, CDC42EP4, CDC42SE2, CDCP1, CDCP2, CDH11, CDH13, CDH20, CDIP1, CDK17, CDK2AP1, CDK6, CDKL5, CDKN2C, CDO1, CDV3, CDYL2, CEBPD, CELF1, CELF2, CELF6, CELSR3, CENPF, CEP131, CEP170B, CEP192, CEP250, CEP85, CEP85L, CERS4, CFAP70, CFLAR, CGGBP1, CGNL1, CHAC1, CHAD, CHADL, CHAMP1, CHCHD3, CHCHD7, CHD5, CHD6, CHD9, CHMP7, CHPT1, CHRDL1, CHRM2, CHST11, CHST9, CIDEA, CIDEC, CIPC, CIRBP, CISH, CKAP4, CLASP2, CLCN1, CLCN4, CLDN1, CLDN10, CLEC3B, CLIC4, CLIP1, CLMN, CLOCK, CLPX, CLSTN2, CLSTN3, CLTCL1, CLUH, CMBL, CMTM6, CNGA2, CNKSR2, CNN1, CNOT1, CNOT4, CNTFR, CNTN4, COBL, COBLL1, COCH, COG1, COL12A1, COL13A1, COL15A1, COL22A1, COL24A1, COL26A1, COL4A1, COL4A5, COL6A3, COL8A1, COLEC11, COMP, COQ5, COQ7, COQ8A, CORO6, COX5A, COX6A1, CPAMD8, CPEB2, CPEB3, CPED1, CPM, CPN1, CPQ, CPT2, CRB2, CREBBP, CRIP1, CRISPLD2, CRMP1, CRYAB, CRYBA1, CRYBG3, CRYL1, CS, CSDE1, CSF2RB, CSNK2A1, CSRNP1, CSRP1, CSRP3, CTIF, CTNND1, CTSA, CTSD, CTTNBP2, CUTA, CUX1, CXCL12, CYFIP1, CYFIP2, CYP26A1, CYTIP, DAAM2, DACH1, DACH2, DACT1, DAPK2, DBI, DBNDD2, DBT, DCAF6, DCBLD1, DCPH1, DCUN1D4, DCX, DCXR, DDHD2, DDX11, DDX19B, DECR1, DEK, DENND11, DENND1A, DENND2A, DENND4A, DENND5A, DET1, DGKB, DGKD, DGKG, DGKH, DHRS11, DHRS3, DHRS4, DHRS7, DHRS7B, DHX37, DIAPH1, DIO2, DIP2A, DIP2B, DISP1, DISP2, DLAT, DLG1, DLG2, DLL4, DLST, DMTN, DNAH17, DNAH3, DNAJA4, DNAJB2, DNAJB5, DNAJB9, DNAJC19, DNAJC28, DNAL4, DNASE2B, DNM1, DNM1L, DNM3, DNMT3A, DNTTIP1, DNTTIP2, DOCK1, DOCK7, DOCK9, DOK5, DOK7, DOP1A, DOT1L, DPEP2, DPP7, DPP9, DPT, DPYSL2, DPYSL3, DQX1, DRC7, DST, DTNA, DUSP1, DUSP10, DUSP14, DUSP26, DVL1, DYNC2H1, DYRK3, DYSF, DZIP1, EBF1, ECH1, ECHS1, ECI1, ECM2, EDAR, EDIL3, EEA1, EEF1D, EEF2K, EFCC1, EFNB1, EFR3B, EGFLAM, EGLN3, EGR1, EHBP1, EHD4, EHMT1, EIF2AK2, EIF2S2, EIF4EBP1, EIF4G1, EIF4G2, EIF4G3, EIF5, ELF1, ELFN2, ELMO1, ELOVL7, EMILIN2, EMILIN3, EML1, EMP1, EN1, ENAH, ENDOD1, ENOX2, ENPP4, ENTPD1, ENTPD6, ENY2, EOGT, EPAS1, EPB41L1, EPB41L3, EPB41L4A, EPHX2, EPN3, EPS15, EPS15L1, EPS8, ERBB4, ERC1, ERG, ERGIC1, ERI3, ERN1, ESCO1, ESRRB, ESRRG, ESYT2, ETF1, ETFA, ETFDH, ETFRF1, ETNK2, ETNPPL, ETS1, EXD2, EXD3, EXOC6B, EXOC7, EXTL3, EYA1, EYA3, EZH2, F13A1, FAAP100, FABP3, FABP4, FABP5, FAM135A, FAM13B, FAM171A1, FAM174B, FAM193A, FAM76B, FAM78A, FAP, FAR1, FAR2, FARP1, FASN, FASTKD1, FAT1, FAT3, FAXDC2, FBLN1, FBLN2, FBP2, FBXL15, FBXL2, FBXL4, FBXO21, FBXO30, FBXO32, FBXO33, FBXO34, FBXO46, FBXW11, FBXW7, FBXW8, FERMT2, FGD5, FGF16, FGFRL1, FGGY, FHIP1B, FHIP2A, FHL1, FHL3, FHL5, FHOD1, FHOD3, FIG4, FILIP1, FILIP1L, FKBP5, FKBP8, FKBP9, FLI1, FLNB, FLNC, FLT1, FLT4, FLVCR2, FMOD, FN1, FN3K, FNDC1, FNDC3B, FNDC5, FNIP1, FNIP2, FNTA, FOS, FOXD2, FOXM1, FOXN3, FOXP1, FOXRED2, FRAS1, FRMD4A, FRMD5, FRS3, FSTL1, FSTL4, FTSJ3, FUBP1, FUBP3, FUNDC2, FURIN, FUT8, FYB1, FYN, FZD4, FZD6, G0S2, G3BP1, GABPA, GADL1, GALM, GALNT10, GALNT7, GAMT, GANC, GAPDH, GARNL3, GARRE1, GART, GAS7, GATA2, GATAD2B, GATB, GATD1, GATM, GBE1, GCGR, GCH1, GCN1, GDE1, GFRA2, GFRA4, GGA3, GGT5, GIGYF2, GIT2, GJA3, GJB2, GJB6, GJC1, GJC2, GK, GKAP1, GLCE, GLI3, GLIPR2, GLO1, GLRX5, GLS, GLUD1, GLYCTK, GMEB2, GMPS, GNAL, GNAO1, GNPAT, GOLM1, GORAB, GOT1, GPAM, GPAT4, GPD1L, GPD2, GPI, GPR132, GPR160, GPR68, GPRC6A, GRAMD1B, GRAMD2A, GRAMD4, GRB10, GREM2, GRIA1, GRIN2C, GRK3, GRK5, GRM4, GSS, GSTK1, GSTT1, GTF2IRD1, GTF3C4, GUCY1A2, GULP1, H3-5, HACD1, HACL1, HACL2, HADHA, HADHB, HAGH, HBP1, HDAC4, HDAC7, HECW2, HEG1, HENMT1, HES4, HEXIM1, HIBCH, HIC1, HIC2, HIVEP1, HIVEP2, HIVEP3, HK1, HMBOX1, HMCN1, HMGCR, HMGCS1, HNRNPA2B1, HNRNPAB, HNRNPH2, HNRNPH3, HOGA1, HOMER1, HOMER2, HOMER3, HOPX, HOXA7, HOXB9, HOXC10, HOXC4, HOXC9, HP1BP3, HPD, HPS3, HPSE2, HRAS, HS6ST2, HSDL2, HSF2, HSF2BP, HSF5, HSP90AB1, HSPA12A, HSPA2, HSPB1, HSPB7, HSPB9, HTR3A, HTRA3, HYAL2, HYCC1, IBA57, ICE1, ID3, IDH2, IDH3A, IDH3B, IFFO1, IFT122, IFT140, IGFBP7, IGFN1, IGSF21, IGSF3, IGSF9, IGSF9B, IKZF2, IL11RA, IL16, IL1RAP, IL1RAPL2, IL6ST, ILDR2, ILF2, IMPA2, INO80D, INPP5F, INSIG1, INSRR, INVS, IP6K3, IPO13, IPO4, IQCH, IQSEC1, IQUB, IRAG1, IRF8, IRS1, IRS2, IRX2, ISYNA1, ITFG1, ITGA1, ITGA4, ITGA9, ITGAD, ITGB1, ITPKB, ITPR3, ITPRID2, ITSN1, ITSN2, IVD, JADE1, JAM3, JCAD, JMJD6, JPH1, JPH3, JUN, JUND, KANK4, KAT6B, KBTBD13, KCNB2, KCNC2, KCND2, KCNE4, KCNF1, KCNG2, KCNH2, KCNH7, KCNJ2, KCNJ5, KCNJ8, KCNMA1, KCNMB2, KCNN2, KCNQ5, KCTD20, KCTD5, KDM6A, KDR, KEL, KHDRBS3, KIAA0232, KIAA0408, KIAA0513, KIAA1210, KIAA1217, KIAA1671, KIDINS220, KIF13B, KIF1B, KIF21A, KIT, KITLG, KLC1, KLF2, KLF4, KLHDC3, KLHDC4, KLHDC8A, KLHL18, KLHL2, KLHL24, KLHL29, KLHL30, KLHL34, KLHL38, KMT2A, KMT2C, KMT5B, KNOP1, KRT7, KTN1, KY, KYAT3, L3MBTL4, LAD1, LAMA3, LARGE2, LARP4B, LATS1, LBR, LBX2, LCLAT1, LCOR, LDB2, LDB3, LDHA, LDHB, LDLRAD4, LGALS2, LGI2, LIFR, LIMA1, LIMCH1, LIMK2, LIMS2, LIPM, LMCD1, LMOD2, LMOD3, LMX1B, LNPK, LONP1, LOXL2, LOXL4, LPAR6, LPGAT1, LPIN1, LPL, LPP, LRATD2, LRCH3, LRP11, LRP6, LRR1, LRRC2, LRRC30, LRRC39, LRRC3B, LRRC55, LRRC8C, LRRFIP1, LSMEM2, LSP1, LTBP1, LY86, LYRM1, LYRM9, LZTS2, MACF1, MADD, MAFA, MAGI1, MAGT1, MAK, MAMDC2, MAN2B2, MAN2C1, MANBAL, MAOB, MAP1B, MAP3K13, MAP3K15, MAP3K4, MAP3K7CL, MAP4, MAP4K3, MAP4K5, MAPK13, MAPK6, MAPKAPK2, MAPKAPK3, MAPKAPK5, MAPT, MARCHF1, MARK1, MAST2, MAST4, MATN2, MAVS, MB, MB21D2, MBNL1, MBNL2, MBP, MCAT, MCCC1, MCEE, MCF2, MCF2L, MCOLN3, MCTP1, MCTP2, MDH1, MDH2, MDN1, ME3, MECOM, MED12L, MEF2A, MEF2D, MEIKIN, MEIS1, MEIS2, MEOX2, MFAP5, MFGE8, MFN2, MFRP, MGARP, MGAT5, MGLL, MGP, MICA, MICAL2, MICU3, MID1IP1, MID2, MIER1, MIER3, MIGA1, MIGA2, MIMS1, MIPEP, MITF, MKNK1, MLIP, MLLT10, MLLT3, MMD, MMEL1, MMP17, MMP23B, MMP28, MMRN2, MOCS1, MOG, MPC2, MPDZ, MPL, MPP1, MPRIP, MPZ, MRI1, MRPS26, MRS2, MRTFB, MSANTD3, MSI1, MT-ATP6, MT-ATP8, MT-CO1, MT-CO2, MT-CO3, MT-CYB, MT-ND1, MT-ND2, MT-ND3, MT-ND4, MT-ND4L, MT-ND5, MT-ND6, MTCL1, MTFR1, MTHFD1L, MTMR4, MTNR1B, MTPN, MTRF1, MTUS1, MTUS2, MUC5B, MUSTN1, MXRA5, MYBPC1, MYBPC3, MYBPH, MYCBP2, MYEF2, MYH10, MYH13, MYH7, MYH7B, MYL1, MYL10, MYL12A, MYL2, MYL3, MYLK, MYLK2, MYLK3, MYLK4, MYO16, MYO19, MYO1B, MYO1C, MYO1E, MYO9B, MYOCD, MYOF, MYOM2, MYOM3, MYOT, MYOZ1, MYOZ2, MYPN, NAA35, NAA38, NAA40, NAB1, NAIF1, NAMPT, NAPEPLD, NAV3, NAXD, NBEA, NBL1, NCAM1, NCOA1, NCOA2, NCOA7, NCOR2, NDNF, NDST1, NDST3, NDUFA10, NDUFA13, NDUFA5, NDUFAB1, NDUFB1, NDUFB2, NDUFS1, NDUFS2, NDUFS3, NDUFS6, NDUFS7, NDUFV1, NDUFV2, NDUFV3, NEB, NEBL, NECTIN1, NEDD4L, NEDD9, NEIL1, NEK6, NEK9, NELL2, NEO1, NETO2, NEURL1B, NEXN, NFASC, NFATC1, NFATC2, NFATC3, NFIB, NFIC, NFS1, NFYA, NFYC, NGEF, NHERF2, NIBAN1, NIBAN2, NIPA1, NIPSNAP3A, NIT1, NKD1, NLGN3, NLGN4X, NMUR1, NNT, NOS1, NOTCH1, NOTUM, NOX4, NPAS2, NPC1, NPHP3, NPR3, NPTX2, NR2F2, NR4A3, NR6A1, NRAP, NRBP1, NRF1, NRGN, NRIP1, NRK, NRP1, NRP2, NRXN1, NSD2, NT5C1A, NT5DC3, NTMT2, NTN4, NTNG2, NTRK2, NUAK2, NUDT13, NUDT5, NUMA1, NUMB, NUP35, OBSCN, OBSL1, OCRL, OGDH, OGT, OIT3, OLFML1, OMA1, ONECUT3, ORAI1, ORAI2, OSBP2, OSBPL3, OSBPL5, OSBPL6, OSBPL8, OSGIN1, OSMR, OSTC, OTOG, OTUD4, OTUD7A, P2RX5, P2RY2, PABPC4, PACC1, PACRG, PACS2, PACSIN2, PADI2, PAFAH1B1, PAFAH1B2, PAG1, PAK3, PAK4, PALLD, PALM, PALM2AKAP2, PALMD, PAM, PANK1, PANX1, PAPSS1, PAQR8, PAQR9, PATJ, PAX7, PBRM1, PBXIP1, PCBP2, PCBP4, PCDH11X, PCDH19, PCF11, PCGF3, PCIF1, PCM1, PCNX1, PCNX4, PCSK1, PDCD11, PDCD1LG2, PDCD4, PDE10A, PDE1A, PDE3A, PDE4C, PDE4D, PDE5A, PDGFD, PDHA1, PDK1, PDK4, PDLIM1, PDLIM3, PDLIM4, PDLIM5, PDPR, PDRG1, PDS5A, PDS5B, PEAK1, PECAM1, PER2, PERM1, PEX2, PFKFB2, PFKFB3, PFKFB4, PFKM, PFN2, PGAM1, PGK1, PGM1, PGM2L1, PGM5, PGP, PGPEP1, PGPEP1L, PHF20L1, PHF3, PHKA1, PHKA2, PHKB, PHKG1, PHLDA1, PHLDB2, PHLPP2, PHTF2, PIANP, PICALM, PIEZO2, PIGR, PIK3AP1, PIK3R3, PIKFYVE, PIM3, PIP4K2A, PIP4K2B, PISD, PITPNC1, PITPNM1, PITPNM2, PITX1, PITX2, PITX3, PKM, PKNOX1, PKNOX2, PLA1A, PLA2G10, PLA2G4A, PLAT, PLBD2, PLCD1, PLCD4, PLEKHA5, PLEKHG5, PLEKHM3, PLIN1, PLIN4, PLIN5, PLN, PLOD2, PLPP1, PLPP2, PLPPR5, PLS3, PLXDC1, PLXNA1, PLXNA2, PLXNA4, PMM1, PMP2, PMPCB, PNPLA2, POC1A, PODN, PODXL, PODXL2, POGLUT3, POLA1, POMGNT1, PON2, POPDC3, POR, POSTN, PPARA, PPARD, PPARG, PPARGC1A, PPARGC1B, PPDPFL, PPFIBP1, PPHLN1, PPIF, PPIP5K1, PPM1A, PPM1L, PPP1CB, PPP1R12B, PPP1R12C, PPP1R1A, PPP1R2, PPP1R3B, PPP1R3D, PPP1R9A, PPP2R2B, PPP2R3A, PPP2R5D, PPP3CA, PPP3CB, PPP3CC, PPTC7, PRCC, PRDM10, PRDM11, PRDM4, PRDX1, PRICKLE1, PRKAB2, PRKACB, PRKAG1, PRKAG2, PRKAG3, PRKAR1B, PRKAR2B, PRKCA, PRKCH, PRKCQ, PRKCZ, PRKD3, PRKG1, PRMT9, PROCA1, PROM1, PROX1, PRPF40A, PRPS2, PRR33, PRR5L, PRRC2B, PRSS12, PRSS35, PRUNE2, PSPC1, PSPH, PTAFR, PTBP3, PTCHD1, PTGFR, PTN, PTP4A1, PTP4A3, PTPN5, PTPRB, PTPRC, PTPRE, PTPRM, PTPRS, PTPRZ1, PTTG1IP, PUM2, PVALB, PXDN, PXN, PXYLP1, PYGB, PYGO1, QKI, QTMAN, R3HDM1, R3HDM2, RAB11FIP3, RAB30, RAB39B, RAB9A, RAB9B, RAD54L2, RALGAPA1, RALGPS1, RALY, RAP1GAP, RAPGEF1, RAPGEF2, RAPGEF3, RAPGEF4, RAPGEF5, RASAL2, RASSF6, RB1CC1, RBFOX2, RBM19, RBM20, RBM24, RBM33, RBMS1, RBMS3, RBP7, RC3H1, RCAN1, RCAN2, RCBTB1, RCBTB2, RCN2, RCSD1, REEP3, RELN, RERG, RET, RETREG1, RETSAT, RFLNB, RFTN2, RFX2, RFX3, RFX7, RGL1, RGMA, RGS12, RGS2, RGS4, RGS5, RHOQ, RHPN1, RIC1, RIMKLB, RIPOR1, RIPOR3, RMND1, RMND5A, RNASET2, RNF14, RNF144A, RNF144B, RNF145, RNF150, RNF152, RNF166, RNF170, RNF19A, RNF207, RNF213, RNF216, RNF24, RNF34, RNF4, RNF41, RO60, ROCK1, ROCK2, ROM1, ROR1, ROS1, RPAP1, RPAP3, RPGR, RPIA, RPL35A, RPL3L, RPL5, RPP40, RPS27L, RPS6KA3, RPTOR, RPUSD1, RSPO3, RTKN, RTN4, RTN4RL2, RUBCN, RUFY3, RUSC2, RXFP1, RXFP3, RXRA, RYBP, RYR3, SAMHD1, SASH1, SATB1, SBF1, SBK2, SBK3, SCAI, SCARB1, SCIN, SCN3B, SCN4B, SCUBE2, SDC1, SDC2, SDC3, SDHA, SDHB, SDK2, SDR42E1, SEC14L1, SEC16A, SEC23B, SEC24C, SEC31A, SELENOT, SELP, SEMA3F, SEMA4D, SEMA5A, SEMA6D, SENP7, SEPTIN2, SEPTIN9, SERINC5, SERPINE2, SERTAD2, SERTAD4, SESN1, SETBP1, SETDB1, SFMBT1, SGCD, SGMS1, SGO2, SH2D3C, SH3BP4, SH3D19, SH3GLB2, SH3KBP1, SH3PXD2B, SH3RF3, SHB, SHF, SHOC2, SHROOM2, SIAH1, SIK3, SIM1, SIM2, SINHCAF, SIRAL1, SIX2, SKI, SKIC8, SLA, SLC12A2, SLC12A5, SLC16A10, SLC16A3, SLC16A7, SLC16A9, SLC19A2, SLC1A2, SLC1A6, SLC20A2, SLC22A3, SLC25A11, SLC25A12, SLC25A20, SLC25A22, SLC25A24, SLC25A3, SLC25A30, SLC25A42, SLC25A43, SLC27A1, SLC2A1, SLC30A1, SLC31A1, SLC35A5, SLC35F3, SLC35F5, SLC37A3, SLC37A4, SLC38A2, SLC38A3, SLC39A13, SLC41A3, SLC43A3, SLC44A3, SLC4A1, SLC4A3, SLC4A4, SLC4A7, SLC4A8, SLC5A3, SLC60A2, SLC6A14, SLC6A2, SLC6A6, SLC7A1, SLC7A2, SLC7A5, SLC7A6, SLC8A3, SLC9A6, SLCO5A1, SLMAP, SLTM, SLX4, SMAD1, SMAD3, SMAD9, SMARCA2, SMARCAL1, SMARCD3, SMG7, SMOC1, SMOC2, SMPX, SMTN, SMTNL1, SMTNL2, SMURF1, SMYD1, SNAP47, SNAP91, SNCG, SNN, SNTB1, SNX17, SNX2, SNX30, SORBS1, SOX18, SOX6, SP4, SPAG9, SPART, SPATA20, SPATA4, SPATS2L, SPDL1, SPECC1, SPECC1L, SPEN, SPI1, SPOCK2, SPTBN1, SPTY2D1, SQSTM1, SRBD1, SRD5A2, SREK1, SRRM1, SRSF2, SS18, SSH1, SSRP1, SSTR2, ST3GAL4, ST3GAL5, ST3GAL6, ST6GAL2, ST6GALNAC3, ST6GALNAC4, ST6GALNAC6, ST7L, ST8SIA2, ST8SIA5, ST8SIA6, STARD13, STARD4, STARD9, STAU2, STBD1, STC1, STIM1, STK10, STK16, STK17A, STK17B, STK32C, STK38, STOX2, STRBP, STRIP2, STRN, STRN3, STX2, STXBP5L, STYK1, SUGCT, SUGP2, SULF1, SULF2, SUPT6H, SURF4, SUSD1, SUSD6, SUV39H1, SVIL, SWAP70, SYNC, SYNE2, SYNGR1, SYNJ1, SYNJ2, SYNPO2, SYNPO2L, SYT14, TACC1, TACC2, TAGAP, TAGLN, TANC2, TARBP2, TASOR, TBC1D14, TBC1D16, TBC1D2, TBC1D22B, TBC1D24, TBC1D2B, TBC1D30, TBC1D31, TBC1D4, TBC1D9, TBCEL, TBCK, TBL1XR1, TBX1, TBX15, TBX18, TBX3, TBX4, TC2N, TCAIM, TCHP, TCP11L1, TEAD4, TECRL, TENM1, TENT4A, TENT5C, TEPSIN, TES, TESK2, TET2, TEX2, TEX9, TF, TFB1M, TFDP2, TFEB, TFRC, TGFB2, TGFBI, TGIF2, THADA, THAP5, THNSL1, THRA, THRSP, THSD1, THSD7A, TIAL1, TIE1, TIMELESS, TIMM44, TIMP4, TINAGL1, TIPARP, TIPE3, TJP1, TJP2, TLCD4, TLE5, TLL2, TLN1, TLN2, TLNRD1, TLR7, TM6SF1, TMC1, TMCC1, TMCC2, TMCC3, TMEM108, TMEM144, TMEM170A, TMEM183A, TMEM204, TMEM214, TMEM255A, TMEM266, TMEM38B, TMEM42, TMEM43, TMEM45A, TMEM50B, TMEM52, TMEM65, TMEM70, TMEM80, TMEM9, TMEM94, TMOD1, TMOD4, TMPO, TMPRSS11F, TNC, TNFAIP3, TNFRSF19, TNNC1, TNNI1, TNNI3K, TNNT1, TNNT3, TNRC6B, TNRC6C, TNS3, TNXB, TP53INP2, TP63, TPI1, TPM1, TPM2, TPM3, TPM4, TPMT, TPPP, TPPP3, TRA2B, TRABD2B, TRAF1, TRAF3, TRAF7, TRAK1, TRHDE, TRIM2, TRIM47, TRIM7, TRIP12, TRMT10C, TRPC6, TSC22D1, TSHZ2, TSHZ3, TSN, TSNARE1, TSPAN18, TSPAN4, TSPAN6, TTBK1, TTC24, TTC28, TTC7A, TTC7B, TTC9, TTL, TTLL5, TUBA3E, TUBGCP4, TWF1, TXN2, TXNDC5, TXNL1, U2SURP, UBA3, UBA6, UBAC1, UBAP2L, UBE2D1, UBE2G1, UBE2I, UBE2K, UBE2Q2, UBN1, UBR1, UBR3, UBTF, UBXN7, UCP3, UHRF1, ULK1, ULK2, UMAD1, UNC13D, UNC79, UNKL, UQCR11, UQCRB, UQCRC1, UQCRC2, UQCRFS1, UQCRQ, USH2A, USP19, USP25, USP36, USP40, USP42, USP46, USP48, USP54, UST, UTRN, UVRAG, VAMP7, VAPB, VAV3, VCAN, VDAC3, VEGFA, VEGFD, VEZT, VPS13C, VPS29, VPS37C, VPS39, VPS4B, VRK1, VSNL1, VWA8, WASHC2C, WASHC4, WBP1L, WDR37, WDR81, WFDC1, WFS1, WLS, WNK1, WNK2, WWC3, WWP1, XYLT1, YAP1, YARS1, YIPF7, YTHDF1, YWHAQ, ZBED1, ZBED4, ZBTB37, ZBTB38, ZBTB40, ZBTB45, ZBTB46, ZC3H12C, ZC3H15, ZC3H7A, ZC3H7B, ZCRB1, ZDHHC15, ZDHHC20, ZDHHC8, ZFAND5, ZFHX3, ZFHX4, ZFP36L1, ZHX2, ZMAT4, ZMIZ1, ZMYM2, ZMYND8, ZNF207, ZNF280D, ZNF3, ZNF318, ZNF335, ZNF385A, ZNF385B, ZNF385C, ZNF385D, ZNF503, ZNF513, ZNF516, ZNF518A, ZNF532, ZNF536, ZNF608, ZNF618, ZNF638, ZNF654, ZNF704, ZSWIM6, ZZEF1, ZZZ3

Column: 41598_2020_67482_MOESM8_ESM.xlsx-Sheet1-Unnamed_3
Caption: 1,537 mRNAs were found to be DEGs, which were assigned as intersection genes (Table **S7**)  Supplementary table S7
Genes (1137): AAK1, ABAT, ABCB1, ABCC10, ABCC5, ABCG1, ABHD18, ABHD2, ABI2, ABI3BP, ABLIM1, ABLIM2, ACACA, ACADS, ACCSL, ACER3, ACO2, ACOX1, ACSL1, ACTA2, ACTB, ACTN1, ADAM22, ADAM23, ADAMTS7, ADAMTS8, ADAMTS9, ADAMTSL1, ADAMTSL3, ADAT1, ADD3, ADGRF5, ADGRG1, ADGRL4, ADHFE1, ADIPOR2, ADRA1D, AFF1, AFF2, AFF4, AFG1L, AGL, AGPAT3, AGTPBP1, AHI1, AKAP12, AKAP6, AKR1E2, AKT3, ALDOB, ALKAL2, ALKBH5, ALPK3, ANGPT2, ANGPTL2, ANKHD1, ANKRD1, ANKRD10, ANKRD13A, ANKRD29, ANKRD31, ANKS1A, ANO5, ANTXR1, AOX1, AP1AR, AP4E1, APBB2, APOLD1, APP, AQP9, ARFGEF3, ARHGAP18, ARHGAP21, ARHGAP29, ARHGAP32, ARHGEF1, ARHGEF10L, ARHGEF18, ARHGEF28, ARHGEF9, ARID2, ARID5A, ARID5B, ARIH2, ARL13B, ARL8B, ARPP21, ASAP1, ASAP2, ASB2, ASB4, ASB5, ASH2L, ASPH, ASXL2, ATAD2, ATF3, ATF7IP, ATG16L1, ATP11C, ATP13A3, ATP23, ATP2A2, ATP2B1, ATP2B4, ATP5MC1, ATP8A1, ATRNL1, ATXN1, AZI2, B3GNT2, B3GNT5, BAG2, BAZ1B, BCAR3, BCL11A, BCLAF1, BCOR, BIN1, BIVM, BMAL2, BPGM, BPTF, BRD3, C12orf75, C14orf180, C2CD2L, C2CD5, CA12, CABLES1, CACNA2D1, CADM1, CADM3, CALM1, CALM2, CALML4, CAMK1D, CAMK2A, CAMK2G, CAMKK2, CANX, CARF, CARNMT1, CAST, CAVIN2, CC2D2A, CCAR1, CCBE1, CCDC12, CCDC141, CCDC148, CCDC149, CCDC18, CCDC80, CCDC88A, CCDC88C, CCN2, CCSER2, CD109, CD2AP, CD300LG, CD36, CD44, CD7, CDC14B, CDC27, CDC42SE2, CDCP2, CDIP1, CDK2AP1, CDK6, CDKL5, CDO1, CDV3, CDYL2, CEBPD, CELF1, CELF2, CELSR3, CEP170B, CEP85, CEP85L, CFLAR, CGGBP1, CGNL1, CHAC1, CHADL, CHAMP1, CHCHD7, CHD6, CHD9, CHPT1, CHRDL1, CHRM2, CIPC, CIRBP, CISH, CLASP2, CLCN1, CLDN1, CLIC4, CLMN, CLOCK, CLPX, CLSTN2, CLSTN3, CLUH, CNKSR2, CNTN4, COCH, COL15A1, COL22A1, COL26A1, COL4A5, COL8A1, COQ5, CPEB2, CPEB3, CPED1, CPT2, CRB2, CRIP1, CRYL1, CS, CSF2RB, CSRNP1, CSRP1, CSRP3, CTIF, CTNND1, CTSA, CUTA, CUX1, CXCL12, DAAM2, DCBLD1, DCPH1, DCX, DCXR, DDHD2, DDX19B, DECR1, DEK, DENND11, DENND1A, DENND5A, DGKD, DGKG, DGKH, DHRS11, DHRS3, DHRS4, DHRS7B, DIO2, DIP2A, DIP2B, DLG1, DLG2, DLL4, DLST, DNAJA4, DNAJB9, DNAL4, DNM1L, DNMT3A, DOCK7, DOK7, DOT1L, DPP7, DPT, DPYSL2, DST, DTNA, DUSP10, DVL1, DYNC2H1, DYRK3, DZIP1, EBF1, ECHS1, EDAR, EEA1, EEF2K, EFR3B, EGLN3, EHBP1, EHD4, EIF4EBP1, EIF4G2, EIF5, ELFN2, EMILIN2, EMILIN3, EML1, EMP1, ENAH, ENDOD1, ENPP4, ENTPD6, EOGT, EPAS1, EPB41L1, EPB41L3, EPS15, EPS15L1, EPS8, ERC1, ERG, ERGIC1, ERN1, ESCO1, ETF1, ETFDH, ETNPPL, ETS1, EXD2, EXD3, EXOC6B, EYA3, FAM135A, FAM171A1, FAM174B, FAM193A, FAM76B, FAR2, FARP1, FASN, FAT1, FBLN1, FBLN2, FBP2, FBXL15, FBXO21, FBXO32, FBXO34, FBXW11, FERMT2, FGFRL1, FHIP2A, FHL1, FHL3, FHL5, FHOD3, FILIP1L, FKBP5, FKBP9, FLI1, FLNB, FLT4, FN3K, FNDC3B, FNIP2, FOXM1, FOXN3, FOXP1, FRMD4A, FRMD5, FRS3, FSTL4, FUBP3, FUT8, FYB1, FYN, FZD4, G3BP1, GABPA, GADL1, GALNT7, GAMT, GANC, GARNL3, GARRE1, GART, GAS7, GATA2, GATAD2B, GATB, GATD1, GATM, GBE1, GCN1, GFRA4, GGA3, GGT5, GJB2, GJB6, GJC1, GJC2, GLI3, GLIPR2, GLO1, GLRX5, GLS, GLYCTK, GMEB2, GNAL, GNAO1, GPAT4, GPD2, GPR132, GPR160, GPR68, GPRC6A, GRAMD1B, GRB10, GREM2, GRIA1, GRIN2C, GRK3, GRK5, GSTT1, GUCY1A2, GULP1, HACD1, HACL1, HAGH, HBP1, HDAC4, HDAC7, HECW2, HES4, HIBCH, HIC2, HIVEP1, HIVEP2, HIVEP3, HK1, HMGCR, HNRNPA2B1, HNRNPAB, HOMER1, HOMER3, HOXA7, HOXC10, HP1BP3, HPS3, HPSE2, HSF2, HSF2BP, HSF5, HSPA12A, HTR3A, HYAL2, IDH3A, IFT122, IGFBP7, IGSF3, IGSF9B, IKZF2, IL1RAP, IL1RAPL2, IL6ST, INSIG1, INSRR, INVS, IQSEC1, IRS2, ITGA4, ITGAD, ITGB1, ITPKB, JAM3, JMJD6, JPH1, KANK4, KAT6B, KBTBD13, KCNB2, KCND2, KCNG2, KCNH2, KCNH7, KCNJ2, KCNJ5, KCNJ8, KCNMA1, KCNMB2, KCTD20, KCTD5, KDM6A, KDR, KEL, KIAA0232, KIAA0408, KIAA1210, KIAA1217, KIAA1671, KIF13B, KIF1B, KIF21A, KIT, KLF4, KLHDC3, KLHDC8A, KLHL18, KLHL29, KLHL30, KLHL34, KMT2C, KMT5B, KNOP1, KTN1, KY, KYAT3, L3MBTL4, LARGE2, LARP4B, LCLAT1, LCOR, LDB2, LDB3, LDHA, LDLRAD4, LIMA1, LIMCH1, LIMS2, LMOD3, LONP1, LOXL4, LPGAT1, LPIN1, LPL, LPP, LRCH3, LRR1, LRRC30, LRRC39, LRRC3B, LRRFIP1, LSP1, LYRM1, LYRM9, MADD, MAGI1, MAK, MAMDC2, MAN2C1, MAOB, MAP1B, MAP3K13, MAP3K15, MAP3K4, MAP3K7CL, MAP4K3, MAP4K5, MAPK13, MAPK6, MAPKAPK5, MAPT, MARK1, MAST2, MAST4, MAVS, MB21D2, MBNL1, MBNL2, MCCC1, MCEE, MCF2, MCF2L, MCTP2, MED12L, MEF2A, MFAP5, MFGE8, MFN2, MGAT5, MGLL, MICAL2, MID1IP1, MIER1, MIGA1, MIGA2, MIMS1, MITF, MKNK1, MLLT10, MLLT3, MMD, MMEL1, MMP17, MMP23B, MMP28, MMRN2, MOCS1, MOG, MPDZ, MPZ, MRS2, MSANTD3, MSI1, MTFR1, MTMR4, MTNR1B, MTPN, MXRA5, MYEF2, MYH7B, MYL10, MYL2, MYL3, MYLK4, MYO16, MYO1B, MYO1E, MYOCD, MYOM2, MYOM3, MYOZ1, MYPN, NAA38, NAB1, NAIF1, NAMPT, NAPEPLD, NAV3, NAXD, NCAM1, NCOR2, NDNF, NDST1, NDST3, NDUFAB1, NDUFS1, NDUFS7, NEBL, NECTIN1, NEDD4L, NEDD9, NEK9, NELL2, NEO1, NETO2, NEURL1B, NEXN, NFASC, NFATC1, NFATC2, NFATC3, NFIB, NFIC, NFS1, NFYA, NIBAN2, NIPA1, NKD1, NNT, NOS1, NOTCH1, NOTUM, NOX4, NPR3, NPTX2, NR4A3, NR6A1, NRIP1, NRK, NRP1, NRXN1, NSD2, NT5DC3, NTMT2, NTNG2, OBSCN, OLFML1, OMA1, ORAI1, OSBP2, OSBPL3, OSBPL5, OSBPL6, OSBPL8, OSGIN1, OSMR, OTOG, OTUD4, OTUD7A, P2RX5, P2RY2, PACC1, PACRG, PACS2, PACSIN2, PAG1, PAK3, PAK4, PALLD, PALM, PALM2AKAP2, PALMD, PAM, PANX1, PAPSS1, PAQR9, PATJ, PCBP2, PCDH11X, PCF11, PCM1, PCNX1, PCNX4, PCSK1, PDCD11, PDE1A, PDE4C, PDE4D, PDE5A, PDGFD, PDK1, PDK4, PDLIM5, PDPR, PDS5B, PEAK1, PECAM1, PER2, PEX2, PFKFB2, PFKM, PFN2, PGAM1, PGM2L1, PGM5, PGP, PGPEP1, PGPEP1L, PHF20L1, PHF3, PHKA2, PHKB, PHLDA1, PHLDB2, PHTF2, PICALM, PIK3R3, PIKFYVE, PIM3, PIP4K2B, PISD, PITPNC1, PITPNM1, PITPNM2, PITX3, PKNOX1, PKNOX2, PLAT, PLEKHM3, PLOD2, PLPP1, PLPP2, PLXDC1, PLXNA1, PLXNA2, PLXNA4, PMPCB, PNPLA2, PODN, PODXL, POMGNT1, POPDC3, POR, POSTN, PPARA, PPARG, PPARGC1A, PPFIBP1, PPHLN1, PPIF, PPIP5K1, PPM1L, PPP1R1A, PPP1R2, PPP1R3B, PPP1R3D, PPP1R9A, PPP2R5D, PPP3CB, PPTC7, PRDM10, PRDM11, PRICKLE1, PRKAB2, PRKAG1, PRKAG2, PRKAR1B, PRKAR2B, PRKCA, PRKCH, PRKCZ, PRKG1, PROM1, PROX1, PRPF40A, PRPS2, PRRC2B, PRSS12, PRUNE2, PTBP3, PTCHD1, PTGFR, PTN, PTP4A1, PTP4A3, PTPN5, PTPRB, PTPRM, PTPRS, PTPRZ1, PUM2, PVALB, PXDN, QKI, QTMAN, R3HDM1, R3HDM2, RAB11FIP3, RAB30, RAB9A, RAB9B, RAD54L2, RALGPS1, RALY, RAP1GAP, RAPGEF1, RAPGEF2, RAPGEF4, RAPGEF5, RASSF6, RB1CC1, RBFOX2, RBM20, RBM33, RBMS3, RC3H1, RCAN1, RCAN2, RCBTB2, RCN2, RERG, RETSAT, RFTN2, RFX2, RFX7, RGS12, RGS4, RGS5, RHPN1, RIMKLB, RMND5A, RNASET2, RNF14, RNF144A, RNF145, RNF150, RNF152, RNF166, RNF170, RNF207, RNF216, RNF34, RNF41, RO60, ROCK2, ROM1, ROR1, RPIA, RPP40, RPS6KA3, RPTOR, RTN4, RUFY3, RUSC2, RXFP3, RXRA, RYR3, SASH1, SBF1, SBK2, SBK3, SCAI, SCIN, SCN3B, SCN4B, SDC2, SEC24C, SEMA4D, SERINC5, SERTAD2, SERTAD4, SESN1, SETBP1, SGCD, SGMS1, SH2D3C, SH3BP4, SH3D19, SH3GLB2, SH3KBP1, SH3PXD2B, SHB, SHF, SHROOM2, SIAH1, SIK3, SIM1, SIM2, SLC12A2, SLC12A5, SLC16A3, SLC16A7, SLC16A9, SLC1A2, SLC25A12, SLC25A20, SLC25A30, SLC25A42, SLC25A43, SLC27A1, SLC2A1, SLC31A1, SLC35A5, SLC35F3, SLC35F5, SLC37A3, SLC37A4, SLC38A2, SLC38A3, SLC39A13, SLC4A7, SLC4A8, SLC60A2, SLC6A14, SLC6A2, SLC6A6, SLC7A2, SLC7A5, SLC8A3, SLCO5A1, SLMAP, SLX4, SMAD9, SMARCAL1, SMARCD3, SMOC2, SMTN, SMTNL2, SNAP47, SNN, SNTB1, SNX17, SNX2, SNX30, SORBS1, SOX6, SPAG9, SPART, SPATS2L, SPECC1L, SPEN, SPTBN1, SPTY2D1, SRBD1, SRSF2, SS18, SSH1, SSTR2, ST3GAL5, ST6GALNAC3, ST7L, ST8SIA2, ST8SIA5, STARD13, STARD9, STAU2, STK17A, STK17B, STK32C, STK38, STOX2, STRBP, STRIP2, STRN3, STX2, STYK1, SULF1, SUPT6H, SUSD6, SVIL, SYNE2, SYNJ1, SYNJ2, SYT14, TACC1, TAGAP, TANC2, TARBP2, TBC1D14, TBC1D2B, TBC1D30, TBC1D4, TBC1D9, TBCK, TBL1XR1, TBX1, TBX15, TBX4, TC2N, TCHP, TECRL, TENT4A, TEPSIN, TES, TEX2, TFB1M, TFDP2, TFEB, TGFB2, THAP5, THNSL1, THSD1, THSD7A, TIAL1, TIMP4, TIPE3, TJP2, TLCD4, TLN1, TLN2, TLNRD1, TLR7, TMC1, TMCC1, TMCC2, TMEM144, TMEM170A, TMEM183A, TMEM204, TMEM255A, TMEM266, TMEM38B, TMEM42, TMEM43, TMEM52, TMEM65, TMEM80, TMEM94, TMOD1, TMPO, TMPRSS11F, TNC, TNFAIP3, TNFRSF19, TNRC6B, TNRC6C, TNS3, TP53INP2, TP63, TPM3, TPPP, TRAF1, TRAF3, TRAF7, TRIP12, TRPC6, TSHZ2, TSNARE1, TSPAN4, TTBK1, TTC24, TTL, TWF1, UBAC1, UBAP2L, UBE2G1, UBE2I, UBE2K, UBN1, UBR1, UBR3, UBXN7, UHRF1, ULK1, UMAD1, UNKL, UQCR11, UQCRB, USP25, USP36, USP40, USP46, UTRN, VAMP7, VCAN, VDAC3, VPS13C, VPS29, WASHC4, WBP1L, WDR37, WDR81, WFDC1, WLS, WNK1, WNK2, WWC3, WWP1, XYLT1, YAP1, YTHDF1, ZBED1, ZBTB37, ZBTB38, ZBTB40, ZBTB46, ZC3H7A, ZC3H7B, ZCRB1, ZDHHC15, ZDHHC20, ZDHHC8, ZFAND5, ZFHX3, ZFHX4, ZMAT4, ZMIZ1, ZMYM2, ZMYND8, ZNF385A, ZNF385B, ZNF385C, ZNF385D, ZNF518A, ZNF532, ZNF654, ZNF704, ZSWIM6

Column: 41598_2020_67482_MOESM9_ESM.xlsx-Sheet1-Unnamed_5
Caption: 50 genes exhibiting similar expression patterns were screened in the current RNA-seq study (Table **S8**)  Supplementary table S8
Genes (45): ATP2A2, CALM1, CALM2, CAMK1D, CAMK2A, CCN2, CD36, CS, CSRP3, FILIP1, FNIP2, GATA2, GSTK1, LDHA, MEF2A, MYH7B, MYLK2, MYLK4, MYOM2, MYOZ1, NFATC1, NFATC2, NFATC3, PGAM1, PGM1, PHKA1, PKM, PPARA, PPARGC1A, PPARGC1B, PPP1R3D, PPP3CA, PPP3CB, PRKAB2, PRKAG2, PRKAG3, PTP4A3, PVALB, SLC25A3, SLC2A1, SOX6, TGFB2, TNNI1, TNNT1, TNNT3
